Source: Rummagene, which extracts columns of genes from supplementary tables. Genes are given as human symbols even where the study used another organism, and not in the table's order.

Genes (125): SERPINA3, TRIM31, DUSP6, ANKRD2, ARG2, STEAP1B, ETS1, SOCS3, LTB, CSF1, GCNT3, MRPL53, GBP1, IL10RA, BTG3, RPL9, RPL35A, C8B, TIFA, CXCL3, MAP3K8, IL1A, FOS, ELF3, DSG3, RNF19A, FGF20, FOSB, COXFA4L3, LEUTX, B3GNT5, TNFRSF18, ZFAND5, ANKRD22, PCK1, RPL22L1, PPP1R3C, RGS16, PDK4, PPBP, S100G, CXCL10, DDIT3, EMP1, PI3, VMP1, JUN, RND3, EFNA1, PLA2G4A, HAVCR2, CXCL2, TBPL2, NFKBIA, ICAM1, NR4A3, DCDC2B, ID3, DUSP1, EEIG2, S100P, ANKRD1, GBX2, IL6, CXCL8, NUAK2, ARRDC4, TM4SF1, NFKBID, BNIP5, RBM24, BTG2, POLR1H, CCL20, EDN1, ACBD7, AREG, TVP23A, MAFF, KLF6, IL36G, ODAPH, NR4A1, TNF, SINHCAF, CYP39A1, ZNF165, NFKBIZ, SERPINB2, EGR3, KRT9, RPL34, GBP3, DUSP5, DHRS9, NRN1, TRIM15, NR4A2, NNMT, RPS29, UBD, GLIPR2, IRAK2, ZC3H12A, TNFAIP3, ANKRD37, CD83, DRC12, DDX47, RCAN1, ATF3, THBS1, SAT1, NIPSNAP3B, BIRC3, SERPINE1, CXCL1, SDC4, C9orf72, PLK2, RPL39, CCN1, ERRFI1, FHL2, SELENOK
Column: 12866_2015_508_MOESM2_ESM.xlsx-HMO_vs_LAC_LAC_up-ID

Genes (129): PPP1R3C, SOD2, NFKBIZ, DUSP6, FGF20, ETS1, DRC12, COXFA4L3, NFKBIA, TBPL2, SINHCAF, FOSB, ARG2, TXNIP, DUSP1, KRT9, NR4A3, NUAK2, MAP3K8, RCAN1, ANKRD2, CCL4, EGR3, DUSP5, CYP39A1, RPL34, RPL9, CXCL10, SAT1, RPS29, CXCL8, FHL2, TRIM31, TIFA, S100P, DDIT3, RPL35A, RPL22L1, IRAK2, FOS, NR4A1, IL10RA, POLR1H, ODAPH, ERRFI1, ANKRD22, CXCL1, EMP1, SERPINA3, ZC3H12A, ACBD7, RBM24, TNF, CSF1, EDN1, ARRDC4, ANKRD37, CD83, ANKRD1, BIRC3, S100G, ICAM1, B3GNT5, GBP3, SERPINE1, PPBP, EEIG2, NNMT, BNIP5, ATF3, CXCL2, RND3, TM4SF1, ZNF165, DDX47, NRN1, TNFAIP3, BTG2, CCN1, HAVCR2, C9orf72, EFNA1, JUN, GLIPR2, DCDC2B, RNF19A, RPL39, CXCL3, C8B, PLA2G4A, IL6, IL1A, DSG3, DHRS9, NIPSNAP3B, NFKBID, AREG, PI3, LTB, TVP23A, STEAP1B, GCNT3, GBP1, TRIM15, LEUTX, RGS16, PDK4, IL36G, VMP1, THBS1, PCK1, SERPINB2, ELF3, KLF6, CCL20, SOCS3, ID3, GBX2, BTG3, UBD, PLK2, KAZN, MRPL53, ZFAND5, MAFF, SDC4, TNFRSF18, NR4A2, RPSA2
Column: 12866_2015_508_MOESM2_ESM.xlsx-HMO_vs_LAC_LAC_up-Associated_Gene_Name

Genes (128): SERPINB2, KRT9, RPL34, BIRC3, SOD2, NIPSNAP3B, RNF19A, UBD, RPL35A, NR4A3, CCL20, FGF20, CCL4, NRN1, SDC4, PLA2G4A, ETS1, ATF3, KLF6, ELF3, CSF1, CD83, C8B, DHRS9, ANKRD2, EFNA1, CCN1, SERPINA3, GBP1, DUSP6, JUN, RGS16, CXCL2, IL10RA, PLK2, PPBP, ZNF165, S100G, SAT1, NNMT, TNFAIP3, TRIM15, TVP23A, B3GNT5, CXCL8, ARG2, THBS1, CXCL3, ICAM1, HAVCR2, BTG3, TNF, NFKBID, ARRDC4, PDK4, PPP1R3C, MAP3K8, SINHCAF, CXCL1, ANKRD37, RPL9, RPS29, PCK1, SOCS3, ERRFI1, NFKBIZ, ZFAND5, SERPINE1, LTB, DDIT3, C9orf72, EDN1, RBM24, NUAK2, NR4A2, BNIP5, BTG2, COXFA4L3, GBP3, FHL2, GCNT3, IRAK2, DCDC2B, EGR3, DUSP1, ANKRD1, GLIPR2, NFKBIA, LEUTX, TXNIP, IL1A, ACBD7, DSG3, STEAP1B, IL6, FOS, RCAN1, AREG, NR4A1, ID3, GBX2, MRPL53, TRIM31, TM4SF1, TBPL2, RPL22L1, RND3, VMP1, TIFA, EEIG2, ODAPH, ZC3H12A, RPL39, TNFRSF18, IL36G, S100P, FOSB, DRC12, PI3, DDX47, CXCL10, CYP39A1, SELENOK, POLR1H, EMP1, ANKRD22, MAFF, DUSP5
Column: 12866_2015_508_MOESM2_ESM.xlsx-HMO_vs_LAC_LAC_up-WikiGene_Name

Genes (137): BICC1, TCF4, CXCL3, SCAI, CEMIP, H3C4, FST, ZNF726, SCN8A, HSPA1B, TTC23L, PHC3, ZNF33B, PCK1, DNAH6, UTRN, ALG10, CHAD, PLCH2, BICRAL, CYP3A5, TSHZ2, FAM86B2, HABP2, ZNF460, FAT2, LRRC75A, ANGPTL3, RNF186, AFG2A, CD200, ZNF33A, FREM1, ZNF214, KYNU, EDARADD, BRAF, REXO5, FGF19, LOXL4, LYZ, SP8, POU2F3, GJB7, PHIP, GCNT4, POTEI, SLC26A7, RNF169, CCDC144A, PKHD1, RBM43, HRCT1, FRK, ATRX, CHRDL2, MCC, UGT2B4, FSIP2, CHI3L1, HOGA1, BNC2, G0S2, MIPOL1, FKBP5, TBX4, ZNF484, NMNAT3, SLC22A9, H1-3, JUN, CD44, SOX5, ALX3, VPS13B, BTN1A1, CARF, HELB, FANCM, LIPM, RUNX2, SNTB2, GOLGA8R, ITGB3, TENT5C, IKZF2, CXCL2, WDR7, DAO, MAGEE1, DUSP1, DISC1, WDR88, SLC4A8, LRRC9, NBEAL1, H2BC21, TTC28, RNASE1, H2AC11, TET1, C1QTNF3, PRKD1, TCF24, CDH6, H2BC18, NEB, CYP4X1, ADTRP, NR3C2, PDK4, LRP6, LAMA1, IRAG2, ZNF407, LRRK2, ADAMTS6, AKR1B10, TRPS1, H2AC13, POTEF, CXCL1, HES1, CLEC4F, SOCS1, KLHL24, PCLO, TUBB8B, SPX, MED12L, ZC3H6, PDGFRA, FOXN1, SULT1B1, CHST9, PPY, TPK1
Column: 12866_2015_508_MOESM1_ESM.xlsx-GLU_vs_HMO_GLU_up-Gene

Genes (138): BICRAL, UGT2B4, TPK1, ALG10, RUNX2, HOGA1, TENT5C, H2AC11, NR3C2, H2BC21, DISC1, CARF, SP8, ZC3H6, TRPS1, CEMIP, H2BC18, DUSP1, CD200, PRKD1, ZNF407, TTC23L, TCF24, FOXN1, PCK1, CLEC4F, FAM86B2, EDARADD, XKR7, NBEAL1, CDH6, ZNF33A, SOCS1, AFG2A, ZNF726, LRRC75A, ADTRP, LRRC9, H2AC13, SULT1B1, CXCL3, SLC4A8, CHRDL2, LRP6, FANCM, CYP4X1, ZNF484, RNF186, BTN1A1, IRAG2, LOXL4, PKHD1, CHAD, KYNU, FAT2, HRCT1, WDR7, FRK, MCC, GJB7, BICC1, NEB, UTRN, MIPOL1, H1-3, AKR1B10, ITGB3, CHST9, HES1, ARHGAP11B, ZNF33B, TET1, CHI3L1, C1QTNF3, HELB, TSHZ2, ATRX, POU2F3, DAO, LYZ, SCN8A, ZNF214, ANGPTL3, H2BC9, POTEI, POTEF, MAGEE1, JUN, PLCH2, LCOR, SLC26A7, CXCL2, GCNT4, CCDC144A, CD44, VPS13B, TTC28, CYP3A5, FST, SNTB2, BNC2, PHIP, PCLO, SCAI, PHC3, BRAF, RBM43, WDR88, IKZF2, DNAH6, MED12L, H3C4, SLC22A9, FGF19, TCF4, PPY, KLHL24, CXCL1, FREM1, SOX5, ALX3, TBX4, PDGFRA, PDK4, LAMA1, RNASE1, LRRK2, ZNF460, FSIP2, SPX, HABP2, FKBP5, ADAMTS6, LIPM, NMNAT3, G0S2, HSPA1B, RNF169
Column: 12866_2015_508_MOESM1_ESM.xlsx-GLU_vs_HMO_GLU_up-Associated_Gene_Name

Genes (151): TENT5C, CHST9, ZNF484, KYNU, H3C8, EDARADD, MAGEE1, ALX3, CHAD, LOXL4, DAO, PCLO, NBEAL1, IKZF2, FST, AFG2A, H3C1, HRCT1, ZNF407, NR3C2, RUNX2, TTC28, SLC26A7, H2AC17, H2AC16, CHI3L1, SLC22A9, POTEI, FAT2, TBX4, CEMIP, SOCS1, PHC3, FANCM, IRAG2, ZNF214, ADAMTS6, FKBP5, H3C2, MCC, PDGFRA, JUN, VPS13B, GJB7, ARHGAP11B, PRKD1, BRAF, TTC23L, ANGPTL3, POTEF, FAM86B2, G0S2, ZNF726, MIPOL1, ZNF33B, TSHZ2, CDH6, BTN1A1, POU2F3, CHRDL2, PCK1, FRK, LRP6, FOXN1, CXCL1, WDR7, CCDC144A, CXCL3, RNF169, HOGA1, ZC3H6, HSPA1B, FSIP2, LYZ, HABP2, RNF186, HSPA1A, H2AC15, RBM43, FREM1, H3C6, H3C3, LCOR, SULT1B1, SOX5, TPK1, DISC1, ZNF460, WDR88, C1QTNF3, XKR7, H3C11, CYP3A5, ATRX, TCF4, LAMA1, ALG10, H3C10, CD200, MED12L, CYP4X1, DNAH6, AKR1B10, SCN8A, H2AC12, LRRK2, ZNF33A, CD44, TRPS1, BNC2, H2AC13, GCNT4, ITGB3, DUSP1, SCAI, SNTB2, PKHD1, H3C12, PLCH2, NEB, H3C4, SP8, H2AC11, TCF24, SLC4A8, NMNAT3, BICC1, PHIP, ADTRP, LRRC75A, UGT2B4, HELB, H2BC21, HES1, FGF19, UTRN, LIPM, SPX, TET1, H2BC18, BICRAL, CXCL2, CARF, RNASE1, KLHL24, H3C7, H2BC9, PDK4, H1-3, PPY, CLEC4F
Column: 12866_2015_508_MOESM1_ESM.xlsx-GLU_vs_HMO_GLU_up-WikiGene_Name

Genes (96): ZNF540, ID3, CHRNA10, RHOV, ZNF296, DDTL, NCF4, PYCARD, DAPK3, PDF, MRPS17, LY6K, THAP7, SFN, RAB34, TMEM121, TSR3, HSD17B3, IER2, OSGIN1, SPAG4, SYT8, FOSL1, DOHH, UPP1, GJC2, TNNI2, FKBPL, POMP, SAC3D1, TMEM40, LIME1, BAG1, TIGD5, PHLDA3, FERMT3, JAML, SPATA2L, CTU1, SELENOM, FOXD4, CKB, RPP25, S100A2, PHLDA2, TMIGD2, PPIAL4G, NOP16, RHOD, TRMU, CA9, NME3, PRPH, FGF18, TTLL9, KRT17, RP9, KPNA7, LTB, ECE2, ZNF205, TCAP, SLX1B, NNMT, RNF25, UFSP1, SURF2, CST6, COXFA4L3, ARID5A, MED18, PRR7, DDIT3, CDK5R2, TRIR, HAPLN2, C1orf54, GLRX, ATG101, AGPAT2, C1orf35, METTL1, ZNF547, PCSK1N, FAM131C, MIA, CPTP, LIAT1, HOXC8, CLTB, MT1B, ZNHIT2, KCNK7, TAF13, SERTAD1, ROM1
Column: 12866_2015_508_MOESM1_ESM.xlsx-GLU_vs_HMO_HMO_up-Gene

Genes (99): SYT8, PRR7, SERTAD1, RHOD, ZNF547, SCO2, SURF2, SLX1B, FERMT3, TNNI2, PHLDA2, LIME1, FOXD4, GJC2, TIGD5, RNF25, MRPS17, TSR3, JAML, S100A2, RPP25, LIAT1, EPOP, MIA, PDF, PYCARD, SFN, NNMT, FAM131C, TTLL9, ARID5A, KCNK7, CA9, TMEM40, TMEM121, PRPH, UPP1, TRIR, HOXC8, FKBPL, TRMU, DOHH, TCAP, ZNF540, SPATA2L, CPTP, FOSL1, PHLDA3, NCF4, POMP, UFSP1, PCSK1N, DDIT3, THAP7, GATC, KRT17, NOP16, BAG1, SAC3D1, CKB, CLTB, C1orf54, COXFA4L3, ECE2, DDTL, ZNHIT2, ZNF205, CHRNA10, AGPAT2, MED18, RHOV, PPIAL4G, C1orf35, ATG101, ID3, LTB, LY6K, MT1B, OSGIN1, FGF18, CDK5R2, KPNA7, TMIGD2, ZNF296, TAF13, HSD17B3, SPAG4, HAPLN2, GLRX, RP9, RAB34, ROM1, CST6, CTU1, OVCA2, NME3, DAPK3, METTL1, IER2
Column: 12866_2015_508_MOESM1_ESM.xlsx-GLU_vs_HMO_HMO_up-Associated_Gene_Name

Genes (100): LY6K, MT1B, PHLDA2, FGF18, ID3, SCO2, SFN, ROM1, RNF25, MED18, TNNI2, PYCARD, EPOP, S100A2, OSGIN1, FOSL1, CLTB, RPP25, SLX1B, MIA, AGPAT2, PRPH, TRMU, ZNF296, CTU1, FERMT3, CDK5R2, CKB, RP9, ZNHIT2, TMIGD2, SLX1A, TTLL9, CA9, TMEM121, SELENOM, NCF4, HOXC8, LIME1, KPNA7, C1orf54, PCSK1N, PDF, LIAT1, PHLDA3, OVCA2, C1orf35, ZNF547, METTL1, DDTL, FOXD4, HSD17B3, SPAG4, ATG101, ECE2, THAP7, POMP, NOP16, CPTP, MRPS17, RHOV, UPP1, PPIAL4G, TRIR, COXFA4L3, GLRX, SURF2, ARID5A, FAM131C, RHOD, BAG1, IER2, TCAP, NNMT, RAB34, DDIT3, UFSP1, SERTAD1, PRR7, SYT8, KCNK7, LTB, SAC3D1, HAPLN2, JAML, ZNF540, TMEM40, CHRNA10, KRT17, DAPK3, TAF13, FKBPL, GJC2, CST6, TSR3, DOHH, ZNF205, NME3, SPATA2L, TIGD5
Column: 12866_2015_508_MOESM1_ESM.xlsx-GLU_vs_HMO_HMO_up-WikiGene_Name

Genes (71): DUSP1, TEX29, MEMO1, HABP2, MAP3K12, ITIH2, LZTS1, APOBEC2, SERPINA3, G0S2, BTN3A3, ZNF763, TP53AIP1, H1-5, SLC30A10, HOXA9, ACSM2B, ZFP36L2, HSPA1A, DCLK3, PCK1, FOS, MMP11, CATSPER3, IL27, HSPA1B, HEPACAM2, H1-2, PRSS1, H2BC18, H2BC26, DIRAS2, H1-4, MYBPHL, C21orf58, LYRM9, BCAS1, LY6G6F-LY6G6D, PPY, PCYT1B, PLSCR5, GARIN1A, CPA6, CBLN3, CITED2, H2BC21, POPDC3, PIF1, IFIT1, GFI1B, PDK4, C1S, H3C4, PIM1, CIMIP2A, RBM43, H2BC11, RGMA, RUMY4, GLDN, HES1, TMPRSS9, H3C12, FMO3, PCED1B, TCF24, JUN, RARB, H1-3, MALRD1, IGFL1
Column: 12866_2015_508_MOESM1_ESM.xlsx-GLU_vs_LAC_GLU_up-Gene

Genes (80): MAP3K12, ACSM2B, PRSS1, GARIN1A, PCK1, H3C12, FOS, CPA6, PCED1B, H1-5, MEMO1, TXNIP, SERPINA3, MMP11, H3C4, RGMA, IFIT1, ZNF763, SLC30A10, TMPRSS9, MYBPHL, H1-4, ITIH2, H2AC8, JUN, C1S, PIM1, PCDHB16, HSPA1B, RARB, LYRM9, BCAS1, IGFL1, H4C5, TCF24, TEX29, CITED2, C21orf58, HOXA9, ZFP36L2, POPDC3, DACH1, HSPA1A, H3C8, H1-3, DCLK3, MALRD1, PIF1, DIRAS2, H1-2, GLDN, TP53AIP1, H2BC11, H3C2, BTBD8, H2BC26, GFI1B, H2BC9, PPY, CIMIP2A, FMO3, PDK4, H2AC18, IL27, HABP2, RBM43, LZTS1, PLSCR5, RUMY4, HEPACAM2, APOBEC2, CATSPER3, H2BC18, HES1, G0S2, PCYT1B, H2BC21, CBLN3, BTN3A3, DUSP1
Column: 12866_2015_508_MOESM1_ESM.xlsx-GLU_vs_LAC_GLU_up-Associated_Gene_Name

Genes (100): BTN3A3, H2BC18, IL27, ZFP36L2, H3C4, PCK1, H4C3, H1-2, H4C15, H2AC19, GARIN1A, H3C2, H4C11, C21orf58, TEX29, HSPA1A, TCF24, HOXA9, IGFL1, BCAS1, CBLN3, RARB, H1-5, H2BC11, H3C6, LYRM9, CITED2, PCDHB16, H2AC18, ZNF763, H4C6, BTBD8, H3C8, HEPACAM2, POPDC3, MEMO1, H2BC9, CIMIP2A, TP53AIP1, PLSCR5, PCED1B, G0S2, SERPINA3, PCYT1B, ITIH2, H4C1, MYBPHL, FOS, H1-4, H3C1, H4C2, PDK4, DACH1, DCLK3, H3C10, H4C9, GFI1B, GLDN, H4C5, H2BC26, LZTS1, JUN, HABP2, H2BC21, APOBEC2, FMO3, C1S, H3C7, HES1, TMPRSS9, DUSP1, H4C8, RGMA, CATSPER3, H4C13, HSPA1B, PIF1, RBM43, MMP11, H2AC8, H2AC4, H1-3, CPA6, H4C4, ACSM2B, PPY, IFIT1, RUMY4, H4C16, DIRAS2, H3C3, H4C12, TXNIP, SLC30A10, PRSS1, H3C11, PIM1, H3C12, H4C14, MAP3K12
Column: 12866_2015_508_MOESM1_ESM.xlsx-GLU_vs_LAC_GLU_up-WikiGene_Name

Genes (87): CBARP, ZNF773, DDX31, NDUFC2-KCTD14, SFN, ETS1, CHAC1, EIF5AL1, FOXD4, CD83, CYP1B1, SPP1, EN2, CTRB2, CXCL1, SOCS3, FERMT3, CAV1, ELOVL4, CCL20, NANOS1, GCNT3, CXCL2, CHST7, PLAU, UPK3A, SERTAD1, NFKBID, EGR3, LYPD3, TFPI2, NGFR, FHL3, ITPRIPL1, GJC2, HR, ISY1, CHRM4, CREM, TTLL11, CXCL8, EZHIP, NR4A3, SLFN12, PADI1, EGR1, NEUROG3, ZNF547, ID3, ACTA1, TCAP, FUT5, UFSP1, AHRR, POP1, HMGN5, RCAN1, HOXC9, B3GALT6, UGT1A6, PMEPA1, FOSL1, DENND2C, FKBPL, CD300LF, SLC16A3, ARTN, EIF5, CXCL3, ZNF416, IL6, KCNK7, SERPINB8, ZNF470, MAT2A, FJX1, ZNF540, TP53TG5, CA9, SGMS2, CDH13, HEY2, NTS, KRT17, SCNN1B, DLX2, BIRC3
Column: 12866_2015_508_MOESM1_ESM.xlsx-GLU_vs_LAC_LAC_up-Gene

Genes (88): POP1, HMGN5, SFN, CAV1, NDUFC2-KCTD14, NANOS1, CXCL1, CCL20, SCNN1B, SERTAD1, HEY2, SOCS3, CA9, CD83, CDH13, CREM, ELOVL4, TTLL11, MAT2A, EPOP, EGR1, ACTA1, EGR3, ZNF547, ETS1, ISY1, CXCL8, NEUROG3, UGT1A6, DENND2C, CXCL2, NTS, HR, EIF5AL1, NR4A3, LYPD3, BIRC3, FERMT3, PLAU, SGMS2, TCAP, KCNK7, FOSL1, DDX31, ITPRIPL1, TFPI2, ID3, EIF5, ZNF773, EN2, FOXD4, HOXC9, FJX1, ARTN, EZHIP, AHRR, FHL3, CBARP, DLX2, CHST7, CHAC1, GCNT3, PADI1, CHRM4, NFKBID, SLC16A3, CD300LF, RCAN1, ZNF540, FUT5, PMEPA1, CXCL3, ZNF470, GJC2, SPP1, FKBPL, KRT17, TP53TG5, SERPINB8, IL6, UPK3A, ZNF416, SLFN12, CYP1B1, UFSP1, B3GALT6, NGFR, CTRB2
Column: 12866_2015_508_MOESM1_ESM.xlsx-GLU_vs_LAC_LAC_up-Associated_Gene_Name

Genes (88): CD300LF, HEY2, GJC2, KRT17, SLC16A3, NEUROG3, BIRC3, EIF5AL1, FUT5, SFN, SERPINB8, HR, PLAU, FHL3, SPP1, CA9, MAT2A, ZNF470, ITPRIPL1, TTLL11, NDUFC2-KCTD14, ETS1, CXCL2, CXCL3, ALG9, LYPD3, FOXD4, CHRM4, CREM, EGR1, CYP1B1, NR4A3, NFKBID, ID3, FJX1, NGFR, B3GALT6, TP53TG5, ZNF547, CAV1, CBARP, UFSP1, ZNF773, GCNT3, AHRR, CDH13, CD83, ZNF540, EIF5, EPOP, DENND2C, ARTN, FOSL1, SGMS2, KCNK7, NTS, HMGN5, SCNN1B, PMEPA1, SERTAD1, FKBPL, NANOS1, CTRB2, TFPI2, DDX31, SLFN12, CHAC1, DLX2, FERMT3, EGR3, RCAN1, CCL20, ZNF416, SOCS3, UGT1A6, ISY1, EN2, UPK3A, HOXC9, POP1, ACTA1, CXCL1, PADI1, IL6, CXCL8, ELOVL4, TCAP, CHST7
Column: 12866_2015_508_MOESM1_ESM.xlsx-GLU_vs_LAC_LAC_up-WikiGene_Name

Genes (15): H2BC11, SLX1B, ABHD14A, S100A2, PRR19, UGT2B11, LIME1, ALDH8A1, CLPSL2, SELENOM, MYBPHL, FPR1, UPK3B, SFTA2, REG1A
Column: 12866_2015_508_MOESM1_ESM.xlsx-HMO_vs_LAC_HMO_up-Gene

Genes (14): UGT2B11, LIME1, FPR1, SLX1B, UPK3B, H2BC11, ABHD14A, PRR19, S100A2, SFTA2, REG1A, ALDH8A1, MYBPHL, CLPSL2
Column: 12866_2015_508_MOESM1_ESM.xlsx-HMO_vs_LAC_HMO_up-Associated_Gene_Name

Genes (17): PRR19, SLX1A, FPR1, CLPSL2, S100A2, SFTA2, REG1A, ABHD14A, ALDH8A1, UGT2B11, MYBPHL, SLX1B, SELENOM, H2BC11, UPK3B, LIME1, SAPCD1
Column: 12866_2015_508_MOESM1_ESM.xlsx-HMO_vs_LAC_HMO_up-WikiGene_Name

Genes (26): NFKBIA, CXCL2, CXCL8, PADI1, CCL20, CXCL1, AKR1B10, FKBP5, LRRK2, BIRC3, CXCL10, VIM, SPX, HEY2, ICAM1, CAMK2A, MED7, HOXB3, RCAN1, TENT5C, CXCL3, SULT1B1, IL10RA, TP53TG5, ATP5MF-PTCD1, LYZ
Column: 12866_2015_508_MOESM1_ESM.xlsx-HMO_vs_LAC_LAC_up-Gene

Genes (27): MED7, SPX, PADI1, CXCL3, CXCL1, CXCL2, LYZ, LRRK2, HOXB3, FKBP5, AKR1B10, RCAN1, TENT5C, TP53TG5, CAMK2A, SULT1B1, CXCL10, VIM, BIRC3, CXCL8, HEY2, CCL20, IL10RA, NFKBIA, ATP5MF-PTCD1, ICAM1, WASHC2A
Column: 12866_2015_508_MOESM1_ESM.xlsx-HMO_vs_LAC_LAC_up-Associated_Gene_Name

Genes (28): CCL20, LYZ, WASHC2A, MED7, BIRC3, PADI1, AKR1B10, NFKBIA, CXCL8, TENT5C, TP53TG5, PTCD1, HEY2, IL10RA, FKBP5, CXCL1, SULT1B1, ICAM1, LRRK2, CXCL3, CAMK2A, HOXB3, SPX, ATP5MF-PTCD1, CXCL10, RCAN1, CXCL2, VIM
Column: 12866_2015_508_MOESM1_ESM.xlsx-HMO_vs_LAC_LAC_up-WikiGene_Name

Genes (5): LRRK2, LTB, SOCS1, TNNI2, ICAM1
Column: 12866_2015_Article_508.nxml--Unnamed_1
Caption: of gut bacteria, such as bifidobacteria, has been implicated in inflammatory bowel disease (IBD) [**4**]  Known candidate genes for Crohn’s disease and IBD with significant changes of expression in Caco-2 cells exposed to bifidobacteria strains grown on different carbon sourcesFOSICAM1TNFAIP3TNFRSF18DOK3LATMUC1RASIP1LTBMAP3K8TNF

Genes (11): RASIP1, LTB, TNFAIP3, MUC1, ICAM1, TNFRSF18, MAP3K8, LAT, TNF, FOS, DOK3
Column: 12866_2015_Article_508.nxml--Unnamed_2

Paper: PMC4548914 (part 2 of 2)
